Source: Rummagene, which extracts columns of genes from supplementary tables. Genes are given as human symbols even where the study used another organism, and not in the table's order.

Genes (32): BUB1B, BUB3, CCNA2, CCNB1, CDC14A, CDC20, CDC25A, CDC25B, CDC25C, CDC45, CDC6, CDC7, CDK1, CDK2, CDKN2A, CDKN2B, CHEK1, DBF4, ESPL1, MAD1L1, MAD2L2, ORC1, ORC6, PCNA, PKMYT1, PLK1, PRKDC, PTTG1, RBL1, SMC3, TGFB2, TTK
Column: 40659_2016_95_MOESM10_ESM.xlsx-HFF_-_Down-reg_pathways-Unnamed_2

Genes (19): BUB1, BUB1B, CDC20, CDC45, E2F2, ESPL1, GADD45G, MCM2, MCM3, MCM5, MCM6, MCM7, MYC, ORC1, ORC6, PCNA, PKMYT1, TGFB2, TTK
Column: 40659_2016_95_MOESM10_ESM.xlsx-MRC-5_-_Down-reg_pathways-Unnamed_2

Genes (64): ACSL5, ACTC1, ACTN3, CACNA1A, CACNA2D3, CACNG4, CACNG7, CADM1, CD274, CD34, CD36, CDH2, CDH3, CLDN1, CLDN11, CLDN24, COL11A1, COL4A6, CYP27A1, DAG1, FABP2, FABP5, GP1BA, GP1BB, GP5, GRIA1, GRIA3, GUCY1A2, GUCY1B1, HLA-F, HMMR, ICOSLG, IGF1, ITGA1, ITGA11, ITGA2, ITGA6, JAM2, L1CAM, LAMA2, LAMA5, MPZ, MYL3, NLGN1, NR1H3, NRCAM, NRXN3, PCK2, PKP2, PLIN1, PPARG, PRKG1, PRKG2, RELN, SGCD, SGCG, SLC27A5, SLC8A1, SPP1, TCF7, TGFB2, THBS4, TNNT2, VCAN
Column: 40659_2016_95_MOESM10_ESM.xlsx-HFF_-_Up-regulated_pathways-Unnamed_2

Genes (8): CXCL1, CXCL2, IL1B, MYC, PSTPIP1, SMAD1, TGFB2, TNFAIP3
Column: 40659_2016_95_MOESM10_ESM.xlsx-MRC-5_Up-regulated_pathways-Unnamed_2

Genes (24): DNA2, EXO1, FEN1, LIG1, MCM2, MCM3, MCM4, MCM5, MCM7, MSH2, NEIL3, PARP1, PCNA, POLA1, POLD1, POLE, POLE2, PRIM1, RFC2, RFC3, RFC4, RFC5, RNASEH2A, RPA3
Column: 40659_2016_95_MOESM9_ESM.xlsx-HFF_and_MRC-5-Unnamed_3

Paper: PMC4963952
